Source: Rummagene, which extracts columns of genes from supplementary tables. Genes are given as human symbols even where the study used another organism, and not in the table's order.

Genes (6): BDNF, CLDN5, PCSK9, IL10, HMOX1, CCL2
Column: DataSheet1.docx-7-Gene

Paper: PMC12640973
